Gene lists read by software from the paper's tables and supplementary files (Rummagene). Names were converted to human gene symbols, whatever the organism studied; row order is not kept.

Genes (359): ABCC9, ABCD2, ABCE1, ABCF1, ACAA2, ACAD8, ACADM, ACADS, ACADVL, ACBD5, ACOT13, ACSS3, ACYP2, ADSL, AHCYL1, AIFM3, AIMP1, AK1, AKR1C4, ALDH4A1, ALKBH8, ANKRD13C, ANOS1, AOPEP, AP3B1, APOO, APOOL, ARHGAP4, ARMC8, ATP2B2, BCCIP, BEX4, BLOC1S5, C1QA, CA14, CADM4, CASP6, CBS, CCDC110, CDKN1C, CEP162, CERS2, CFAP91, CHCHD7, CHMP2A, CIPC, CLK3, CLMP, CLPX, CLSPN, CNBP, COA5, COA8, COMMD4, COQ7, COX14, COX7B, CPA2, CREBZF, CRYZ, CSRP1, CUL4A, CWC25, CWC27, CWH43, CYP4F3, DARS1, DAZAP2, DDT, DDX21, DDX39A, DDX49, DDX52, DEK, DHTKD1, DIRAS3, DLST, DNAJC17, DNTTIP1, DPY19L4, DPY30, DTYMK, ECHS1, ECI1, EDF1, EIF2AK2, EIF3K, EIF4A1, EIF5A, ENY2, ERAP1, ETF1, ETNK1, EWSR1, F11R, FAAH, FADS2, FAM228B, FARSA, FASTKD3, FBXO48, FCF1, FCHO2, FDX2, FGFR3, FHAD1, FIBIN, FIS1, FLCN, FOXA1, FUBP3, GADD45GIP1, GALK2, GALNT1, GJA1, GJB6, GLA, GNA13, GNG10, GPALPP1, GPHRB, GPR146, GRIA1, GTF2A2, GTF2E1, GTF2H4, GUK1, H2AZ2, HEXA, HIKESHI, HLA-A, HMCES, HPS5, HSDL2, HYLS1, ID2, IFT43, IKBKG, IL11RA, INPP5K, ISY1, ITPR2, JMJD4, KATNBL1, KBTBD11, KCNK1, KEAP1, KIF1C, KIF9, KLHL13, KLHL28, KNSTRN, LACTB2, LAMTOR4, LDHB, LHX9, LIMS1, LIN37, LIN52, LIX1L, LOXL3, LRIG1, LRTOMT, LSM2, LSM8, LYAR, LYPLA1, LZTFL1, MAGT1, MAP10, MAPRE1, MARCHF2, MAU2, MCCC2, MCM7, MCTS1, METRNL, METTL13, METTL16, MFN1, MRPL1, MRPL27, MRPL57, MRPS25, MRPS9, MTNAP1, MTO1, MUS81, MVB12A, MVD, NANP, NCOA4, NDC1, NDUFA11, NDUFA13, NDUFB2, NELFCD, NFS1, NIFK, NIT2, NOB1, NONO, NPHP1, NQO1, NRROS, NRTN, NSUN4, NUFIP1, NUPR2, NXT1, NXT2, OGN, ORC3, ORMDL1, OSBPL11, OSBPL9, OST4, P2RY1, PACSIN3, PAFAH1B3, PAOX, PARD3, PCCB, PCM1, PDCD11, PDCD2L, PECR, PEX13, PHB2, PHGDH, PISD, PKN1, PLGRKT, PLIN3, PLRG1, PNRC2, POLR2G, POLR3K, POR, PPA2, PPCDC, PPP1R14B, PRKCQ, PRMT1, PRNP, PRPF38A, PSMA4, PSMA5, PSMA7, PSMD2, PTGES2, PTPRK, QPCT, QRSL1, RAB35, RAB9A, RAD18, RAD51AP1, RANBP1, RARS1, RARS2, RASSF4, RBM39, RCC1, RESF1, RGL2, RHOC, RIN2, RIOK2, RNF126, RNF144A, RNF146, RNF166, RNPS1, RPH3AL, RPLP1, RPS16, RPS5, RPS6KA3, RRM1, S100A13, S100B, SASS6, SAT1, SAT2, SCCPDH, SDHB, SERP1, SERPINA3, SH3BP5L, SHMT2, SLC12A4, SLC18B1, SLC23A1, SLC25A1, SLC25A26, SLC30A7, SMARCE1, SMIM29, SMIM30, SMOX, SNRPC, SNRPD1, SNX5, SORBS3, SOX21, SOX8, SPINT2, SRBD1, SRI, SRSF7, SSNA1, ST6GALNAC6, STAG2, STOML2, STT3A, TAF8, TBCB, TEFM, TFDP1, TGS1, TIMM29, TIMM8A, TMEM126B, TMEM147, TMEM256, TMEM64, TMEM65, TMEM69, TMSB4X, TMX2, TNK1, TOP3A, TRDMT1, TRIM4, TSPAN6, TTC21B, TUT7, TXLNG, TXNDC12, UBR7, UFC1, USE1, USP54, WDR46, YAE1, YIPF2, ZFAND2B, ZKSCAN1, ZNF20, ZNF22, ZNF24, ZNF248, ZNF34, ZNF471, ZNF524, ZNF584, ZNF585B, ZNHIT1
Column: 12864_2015_2068_MOESM7_ESM.xlsx-Gene_list-Unnamed_4

Genes (38): ADAM8, ADCY4, AGTRAP, ASAP3, CCSAP, CD163L1, DGKK, FAM194C, GNMT, GRIK1, HACL1, HECA, HENMT1, KCTD18, KIF16B, LATS1, LPAR2, PPARG, PPIL4, PRR5, PRSS8, PTPN6, PYGB, RGMA, RPUSD3, SKI, SLC6A16, SOD3, SS18L1, SYT14, TAF1, TBC1D31, TCFL5, THSD4, TSEN15, YBEY, ZNF84, ZNF879
Column: 12864_2015_2068_MOESM7_ESM.xlsx-Gene_list-Unnamed_5

Genes (21): AIRE, APOL3, CDIN1, CEP44, CFAP74, CRISPLD1, GTF2B, GTPBP8, IGDCC3, ITGA10, LRBA, LRG1, MTHFD2L, NHSL1, NUMA1, PIM1, PLAA, PM20D1, PSEN1, RGS3, VN1R2
Column: 12864_2015_2068_MOESM7_ESM.xlsx-Gene_list-Unnamed_6

Genes (115): ABLIM1, AGK, AHI1, ALDH1L2, AMN, AP3S1, ARF3, ARMCX3, ARMCX5, ARPC1A, ATP6V1C1, B4GALNT3, BAG4, BEND6, CAND1, CCT8, CERCAM, CHP1, COMMD6, CORO1C, CTNNBL1, CUL1, DCTN2, DNAJB14, DOCK6, DYNLL2, EEF1E1, ELMOD1, ENTPD5, EPDR1, EXOSC5, F8, FAM13B, FBXO31, FBXO33, FBXO34, FERRY3, FNIP1, FOCAD, G3BP2, GABRA1, GDPD1, GNAI1, GPRIN3, HECTD3, HIF1AN, IFIT5, IL33R, KLHL4, KLK6, MARCHF1, MEDAG, MRAP2, NAP1L2, NCKAP1, NDEL1, NDFIP2, NDUFAF5, NDUFS1, NIBAN1, NMT2, OLA1, OPTN, PCMT1, PELO, PFN2, PGRMC2, PI4K2A, PJA1, PJA2, PKM, POU4F1, PPP1R21, PPP3CC, PRKACB, PRKRA, PRUNE2, PSMD1, PTP4A1, RCAN2, RDX, RNF125, RNF145, RRAGC, RUNDC1, SCG2, SDHAF2, SEC61A2, SIGLEC5, SLC39A10, SNX14, SPRED1, STAM, STARD3NL, STK39, STMN1, STMN2, SYNPR, TERF2, TMBIM4, TMEM63C, TMF1, TRIM39, TRPC1, TRPC4AP, UBE2W, UBFD1, UBL4A, VSNL1, WDR59, WDR82, XK, ZEB2, ZNF469, ZNF852
Column: 12864_2015_2068_MOESM7_ESM.xlsx-Gene_list-Unnamed_7

Genes (172): AAGAB, ACSS1, ACTL6A, ADI1, ADK, AHCTF1, AIFM2, ALDH2, ANAPC15, ANAPC4, ANAPC7, AP5M1, BET1, BOLA3, C22orf15, CARHSP1, CAT, CCDC39, CDKL4, CDKN1B, CEP83, CLIC1, CNPY4, COA4, CREG1, CRIPT, CRYM, CSRP2, CTH, DBI, DDRGK1, DDX31, DESI2, DHRS4, DNAAF4, DNAL1, DUSP14, DYRK3, EBF2, ECH1, ELOF1, EMC8, EMD, ENTREP1, EPB41L4A, ERGIC3, EXO5, EXOG, FAAH2, FAM107A, FAM133B, GOLPH3L, GPR75, GRAMD1C, GTF2F2, GUSB, HBP1, HDGF, HKDC1, HMGB1, HNRNPF, HOMER3, HYCC1, IFT74, IL4R, IL7, IMMP1L, KCNJ4, KPNA3, KRCC1, LAPTM4A, LEPROT, LGI4, LMO4, LRRC49, LSM3, LYRM2, MDM2, MDM4, MED11, MEPCE, METTL3, MLF1, MORN1, MPLKIP, MRPL32, MYCBP, NADK2, NIBAN2, NKAP, NMRK1, NOL11, NOP10, PAICS, PALS1, PCBP3, PCTP, PDXDC1, PELI1, PEX2, PIBF1, PIGN, PKMYT1, PLCB3, PLOD2, POLD3, PPWD1, PSPH, PTTG1IP, PUS1, RAB31, RABL3, RAD50, RBM7, RCBTB2, REPIN1, RFTN2, RFWD3, RHOBTB3, RILPL2, RNF141, RNF40, RNF5, RP2, RPL35A, RPP25L, SARAF, SDHC, SDR16C5, SERF2, SHLD1, SHQ1, SIAH3, SLC16A1, SLC1A3, SLC25A20, SLC25A40, SLC35A1, SMU1, SOAT1, SPA17, SPTSSA, STBD1, STX2, SYS1, TAF1C, THOC2, TIMM44, TM7SF3, TMBIM6, TMEM107, TMEM237, TMEM86A, TMUB2, TSLIG2, TSPYL1, TTLL1, U2AF1, UBAC2, UBXN8, UFSP2, UQCC4, WDR35, WDR70, YIPF5, ZNF300, ZNF383, ZNF431, ZNF473, ZNF664, ZNF688, ZNF775
Column: 12864_2015_2068_MOESM7_ESM.xlsx-Gene_list-Unnamed_8

Genes (58): ABCC12, ACE, ADORA2A, ARF5, ARL2, ARMC5, ATP5F1D, BOP1, CLN3, CYP8B1, DBX2, DCLRE1B, DDX55, DHX37, DISP1, ELP6, GLT1D1, GPAM, GPC5, GPX3, HLA-C, HTR2A, IL17B, KCNH2, KERA, LIN28B, LMO7, METRN, METTL21C, NAT9, NIBAN3, NLE1, PARVA, PEX11G, PGGHG, PHLDB2, PLEKHM2, PLIN1, PNOC, PSTPIP1, RAET1E, RHOB, RNF208, SARS2, SIGMAR1, SIVA1, SNX22, SWI5, TBC1D16, TMEM176B, TMEM80, UBA52, UQCRFS1, UTP20, WDR55, WFIKKN2, ZGPAT, ZNF581
Column: 12864_2015_2068_MOESM7_ESM.xlsx-Gene_list-Unnamed_9

Genes (121): ABHD2, ABRA, ADSS1, ANGPTL2, ATP10A, ATP2C2, ATXN10, AUP1, B3GAT2, BHLHE40, BRD2, C11orf16, C15orf61, CAPNS1, CARMIL1, CHDH, CHST14, CLINT1, CNOT6, COL1A1, COL5A1, CSF2RB, CSF3R, DHX29, DIDO1, DTX1, ECE1, EMX1, FAM117B, FAM184B, FARP2, FJX1, FTCDNL1, G6PD, GBP5, GCK, GOLM1, GSR, GUCD1, HDAC5, HEATR9, HECTD1, HEXB, HGFAC, HM13, HTRA3, IGFBP5, IL10RB, IL17RB, IPO4, KANK3, KCNN4, KRT35, LIMD1, LPCAT2, LTA, MALT1, MANF, MCUB, MEOX1, MEX3B, MMD2, MORF4L1, MPL, MRM2, MXRA5, MYO1G, NDNF, NFATC1, NUCB1, OBSCN, ODC1, ORAI2, PARP16, PCDHGB1, PDE6A, PHF21B, PKD1, PLEKHA4, PLXNB1, PPP1R3F, PRMT7, PTGR3, PTK7, R3HCC1, RASSF7, RCSD1, RDH8, RFLNA, RPL14, RPUSD4, SACK1H, SCRIB, SDK2, SERTM1, SH2B2, SLC11A1, SLC24A4, SLC35E2B, SLC52A1, SLC6A8, SMIM1, SNED1, SPATA3, SPPL2B, TAF4, TBL1X, TMCO4, TMPRSS5, TRIM67, TTC16, TUT1, UCHL3, USP53, VIP, VPS37C, WNT5B, YY1, ZNF256, ZNF596, ZSWIM6
Column: 12864_2015_2068_MOESM7_ESM.xlsx-Gene_list-Unnamed_10

Genes (39): AAR2, ACD, ACSF3, ADCY1, ADGRE2, ANKRD50, BCL11A, C11orf24, C2orf15, CBX4, CDIPT, CLPTM1L, DCDC1, DENND3, DOLPP1, EIF4EBP3, EPHA6, FAH, FICD, GAB1, GALNT10, GRAMD1B, IRF1, MED26, MESP1, MFGE8, NOL6, PARD6G, PVR, RNF44, SLC7A6, SLIT3, SPEG, ST8SIA2, THAP4, TM9SF4, TMEM51, TSSK2, UVSSA
Column: 12864_2015_2068_MOESM7_ESM.xlsx-Gene_list-Unnamed_11

Genes (66): ACAT1, AFMID, AK2, ALG8, ALPK3, AP2S1, BCL2L1, C1orf210, C5orf47, CANT1, CDHR3, CEBPD, CNKSR3, CYB5R2, DDX41, DMKN, DUSP16, DZIP3, EP300, EVA1B, EYS, FOLR1, GET4, GFRA4, GLRX3, HDHD3, HLA-B, INKA1, IQCC, JPT1, KRT17, LIN7B, LSM5, LTBR, MRGPRF, MRPS11, NAALAD2, NMBR, NT5C3A, NUP62CL, OIP5, OLIG2, PLAUR, PXDN, RANGRF, RLN2, RNF6, RWDD2B, SDCBP2, SDR42E1, SFTPD, SGMS2, SH2D4A, SPOUT1, SYN3, TAF6L, TCAF2, TG, THNSL2, UGT2A1, VIM, WASHC2C, ZACN, ZNF449, ZNF511, ZNF548
Column: 12864_2015_2068_MOESM7_ESM.xlsx-Gene_list-Unnamed_12

Genes (161): ABRAXAS2, AKR1C3, ALG14, ANKFN1, ANKRD37, ANO6, ARHGEF26, ATP13A3, B2M, B4GALT1, BBS12, C17orf78, C2orf81, CARF, CBY1, CCAR1, CCDC142, CCDC69, CDK10, CENPH, CENPK, CFAP44, CHEK2, CLHC1, CP, CSNK2A2, CXCR4, CYREN, DHH, DNAJC24, DOP1A, DRD3, DRGX, ECM2, EFEMP1, EMB, ENAH, ENKD1, EPS8, FAM241A, FAM81A, FCGR2A, FERMT3, FHDC1, FRMD6, FUCA1, GABRG1, GALNT12, GATC, GGA2, GIT2, GJC1, GLIS2, GLTPD2, GNRH1, GPR17, GPRC5D, GRP, GTPBP10, HGH1, HILPDA, HLA-A, HNRNPC, ICAM2, IDH1, IGSF11, IHO1, ING2, ING3, IQCB1, KATNAL2, KCTD8, KIF4A, LARGE1, LHCGR, LMLN, LRIG3, LRP10, LRRC37B, MANSC1, MC5R, MFAP3, MGAT4D, MLEC, MOB2, MORC3, MRFAP1L1, MTUS1, NME4, NOXO1, PDCD4, PGM2, PHC1, PLD6, PLEKHA8, PLSCR1, PNPLA5, POGLUT2, POU3F2, PRKG1, RAVER2, RBMS2, RDH16, RIPOR3, RPIA, SAMD11, SC5D, SEPHS2, SERTAD4, SH2B1, SHPK, SLC35A3, SLC46A2, SLC4A2, SLC7A2, SMC1A, SNX16, SPESP1, SPICE1, SPSB2, SRRM1, STK26, STOM, TAF5L, TENT5C, TEP1, TFG, THADA, TMEM150B, TMEM154, TMEM212, TNFAIP8, TNFRSF19, TNNI1, TRA, TRDN, TRIM23, TRIP11, TSPAN19, TSPAN2, TTF1, U2AF2, UNC45B, USP43, WDR76, WLS, WNT16, WWC1, ZBTB7B, ZC3H11A, ZCCHC9, ZMYND11, ZNF283, ZNF326, ZNF432, ZNF738, ZNF746, ZNF761, ZNFX1, ZSCAN20, ZSCAN4
Column: 12864_2015_2068_MOESM7_ESM.xlsx-Gene_list-Unnamed_13

Genes (50): AKAP13, ANTXR1, ASXL2, ATRNL1, C19orf44, CACNA1H, CFAP61, CHAMP1, CREB5, DCHS1, DLL4, DNAAF9, DPYSL4, FCN3, FLII, GJA9, HIC2, HIPK1, IL17RD, JUN, KLF5, KMT2B, KMT2E, LMX1B, LRP1, MAML2, MAN2A1, NIPBL, NOTCH2, OPLAH, PARM1, PCDHAC1, PCDHGC4, PROX1, PTBP3, REXO1, RORB, RTL6, SEC16A, SEMA5B, SH3BP5, SLA2, SPON2, TENM3, TJP1, TTC17, UNC5D, UNC79, ZKSCAN7, ZNF672
Column: 12864_2015_2068_MOESM7_ESM.xlsx-Gene_list-Unnamed_14

Genes (236): ABCC5, ABCD1, AGBL3, AGER, AKIP1, ANKRD34B, ANKRD40, ANO4, ANTXR2, AOC2, ARFGAP2, ARHGAP19, ARHGAP27, ARHGEF2, ARHGEF3, ARL5C, ARMC1, ARMC12, ASB2, ASS1, B3GALNT2, B4GALT2, BAG1, BECN1, BRSK1, C3orf62, CALCOCO2, CAMP, CARTPT, CASP1, CCDC152, CCDC92, CCL16, CCNE1, CD1B, CD276, CD40, CD74, CD99L2, CDC42EP3, CDH7, CDKAL1, CDKN2A, CDRT15L2, CENPW, CHAF1B, CR2, CTNNA3, CXCL10, CXCR3, CYBA, DACH1, DBF4, DEF6, DISC1, DLL3, DLX6, DOCK2, DRP2, DYNC1LI2, EBF1, ECE2, EGFL7, EIF1, EIF3H, ENO3, EPCAM, ESD, EVI2A, FBXO44, FCGR3A, FCRL4, FHIP1A, FOLH1, FTH1, GAS1, GDAP1, GLYCTK, GMIP, GNPTG, GP9, GPD1, GPR35, GPR52, GRIP1, GSDME, HIGD1B, HLA-B, HLA-C, HLA-DMB, HLA-DQA1, HLA-DQB1, HLA-DQB2, HLA-DRB1, HR, IFIH1, IRAG2, IRX3, ITGB3, ITPKA, KCNA5, KCNC3, KCP, KCTD4, KNG1, KRT19, KRT36, KXD1, LHPP, LILRA2, LILRA6, LRCOL1, LTC4S, LTF, MAP4K2, MAPK13, MBNL1, MFN2, MFNG, MGAT2, MLLT3, MLNR, MPP4, MPZ, MRPS5, MSRB1, MUC2, MYH14, MYL4, MYOT, MYPOP, NDUFAF8, NEK8, NID2, NLRP5, NPM2, NR2E3, NRSN1, NSUN2, NTAN1, NUAK1, NUDT16, NUSAP1, NYAP2, OC90, OSBPL10, OTOL1, P2RX2, PALM3, PARP8, PDYN, PHF10, PIK3CG, PITHD1, PLEKHH2, PMS2, PNPO, POFUT1, POU2AF1, PPP1R14A, PROKR1, PRUNE1, PTGER4, PTPRM, RAB37, RARRES2, RBFA, RBM34, RCOR2, RDH5, RESP18, RFLNB, RHAG, RHBDF1, RHBDL2, RMDN1, RNASE1, RNASE6, RPL32, RPS17, RSL1D1, RTL1, RTP4, RUFY3, RYR1, SCD, SCIN, SCRG1, SEMA3B, SEMA4D, SETD3, SFXN2, SGSM2, SH3YL1, SHD, SLC22A12, SLC25A16, SLC2A7, SLC43A1, SLC6A3, SMAD9, SNX21, SOWAHB, SPRY1, SPX, SSB, ST8SIA5, STAMBPL1, SUB1, TAFA4, TCIRG1, THAP6, THBD, TICRR, TJP3, TM6SF1, TMEM54, TMSB10, TREML1, TSPAN33, TTLL6, TXNL4A, UBE2M, UCN, UGT2B10, VASH1, VAV2, VIT, WDFY4, WFDC1, ZFP14, ZNF141, ZNF521, ZNF662, ZNF835, ZSCAN22
Column: 12864_2015_2068_MOESM7_ESM.xlsx-Gene_list-Unnamed_15

Genes (326): ABCA3, ABTB3, ACHE, ADAMTS19, ADAMTSL1, ADAR, ADCY5, ADGRA2, ADNP, AJAP1, AKAP6, ALKAL2, AMOTL1, ANKRD52, AP1B1, AP2A1, AP2B1, ARC, ARFGEF3, ARHGAP1, ARHGAP32, ARHGAP35, ATCAY, ATG2B, ATP1A1, ATP2B3, ATP6V0A1, B4GALT3, BGN, BIRC6, BLTP1, BNC2, BRINP1, BSN, C2CD2L, CACHD1, CACNA1C, CACNA1E, CACNA1G, CALB1, CALB2, CAMK2B, CAMK2D, CAMK2G, CAMK2N1, CAMTA2, CAP2, CBLB, CBLN4, CD44, CDH6, CDIP1, CDKL5, CELF3, CELSR2, CFHR2, CHD5, CHD6, CHD8, CHERP, CHST2, CIT, CLIP3, CLPTM1, CLSTN2, CLSTN3, CMIP, COL25A1, COL8A2, COL9A2, CORT, CPNE4, CPNE5, CPNE6, CRH, CRTAC1, CTNND2, CTTNBP2NL, CX3CL1, CYFIP2, CYP3A4, DAPK1, DBX1, DCHS2, DDIT4L, DDN, DIAPH3, DLG4, DNHD1, DUSP5, DYNC1H1, EDN1, EFNB3, EGR2, EGR3, ELMO1, EMC1, EPHA4, EPHA5, ESPNL, EXTL3, FAM135B, FBXO11, FBXO41, FEZF2, FGF12, FIBCD1, FLT4, FMNL1, FOXG1, FOXP1, FRMPD3, FSCN1, GABBR2, GABRD, GABRG3, GALNT16, GALNTL5, GAS7, GBX2, GOLT1A, GPR3, GPR63, GPRIN1, GRID2IP, GRIN1, GRIN2A, GRIN2B, GRIN3A, GRM1, GRM4, GRM7, HCN4, HECTD4, HECW1, HERPUD1, HLF, HPCAL4, HUWE1, IGFBP6, IGSF21, IGSF3, IL18BP, IL40, IRF4, ITGA11, ITPR3, KCNA3, KCNB1, KCND3, KCNF1, KCNJ9, KCNMA1, KCNQ3, KCNV1, KHDRBS3, KIDINS220, KIF1A, KIF21A, KISS1R, KITLG, KLC1, L1CAM, LBH, LMTK2, LOXL4, LRRN3, LRRTM1, LSMEM2, LTN1, MAGED1, MAGEL2, MAN2A2, MAP1A, MARCHF4, MAST4, MGAT5B, MRTFB, MTSS2, MYH13, MYO5A, MYOZ2, MYT1L, NCDN, NCOA1, NCOA2, NECAB2, NECTIN1, NETO1, NEURL1B, NEXN, NIPAL3, NLGN2, NMNAT2, NOMO1, NPTX1, NTNG1, ONECUT3, OPRM1, OR51E2, OTOF, PACS1, PACSIN1, PAK6, PAX6, PCDH18, PCDH19, PCDH8, PCDHGA3, PCDHGC5, PCLO, PDCD7, PDE4A, PDGFRA, PDP1, PDS5B, PIP5K1C, PLXNA2, PLXNA4, PLXNC1, PNMA8B, PPP2R1A, PPP2R5D, PRICKLE2, PRKCD, PRPF19, PTPRJ, PTPRN, PTPRN2, PTPRR, R3HDM1, R3HDM2, RAB40B, RAB4A, RAI1, RASD2, RASGRF1, RBP7, RELCH, RELN, RET, RGMB, RGS16, RHOBTB2, RIMS3, RNF217, RRAD, RSPO3, RTN4RL1, RUNX1T1, RUSC1, SACS, SCN3B, SEMA6B, SESN3, SEZ6, SEZ6L, SEZ6L2, SGIP1, SH3PXD2A, SHISA9, SIN3B, SLC12A5, SLC13A4, SLC22A23, SLC26A11, SLC35E4, SLC36A1, SLC41A2, SLC8A2, SLC9A1, SLIT1, SMARCA2, SNAP91, SNCB, SORBS2, SPINK6, SPOCK1, SPOCK2, SPTAN1, SRD5A1, SSTR2, ST6GALNAC5, ST8SIA3, STAB1, STARD8, STXBP1, SURF2, SYN1, SYN2, SYT7, TANC2, TEC, TENM2, TENM4, TLCD3B, TLE4, TLL1, TLN2, TMEM130, TMEM178A, TNR, TRIM66, TSC22D1, TUBA4A, TUBB, UBE2O, UNC13A, USP10, VASN, VGF, VWF, WASF1, WDR44, WSCD2, XDH, YPEL1, ZFHX4, ZIC2, ZIC4, ZIC5, ZNF281, ZNF461, ZNF574, ZNF624, ZNRF1
Column: 12864_2015_2068_MOESM7_ESM.xlsx-Gene_list-Unnamed_16

Paper: PMC4618519 (part 2 of 2)
